Paper: PMC11357944
Source: Rummagene, which extracts columns of genes from supplementary tables. Genes are given as human symbols even where the study used another organism, and not in the table's order.

Column: Table4.XLSX-Sheet1-Unnamed_1
Genes (9): AXIN2, CLDN5, FABP4, FZD3, FZD4, FZD6, LEF1, SPOCK2, TTYH2
